Gene lists read by software from the paper's tables and supplementary files (Rummagene). Names were converted to human gene symbols, whatever the organism studied; row order is not kept.

Genes (384): UROS MARCHF7 DCTN6 PLXNB1 NEK4 SDHA PFDN4 KLF5 RNF4 NIPSNAP2 SUPT5H PSMA6 USP9X CTBP1 ARPC2 XRCC5 SUZ12 ANXA7 DNASE1L1 RAD23B SRP9 MAT2A PDCD6 CD9 HAGH GNG10 TFRC RHOG DYRK1A IRAG2 ELOC DAP RAB11A MAPRE1 MAPKAPK2 RAP1B ETF1 PRPSAP1 PSMB1 RALBP1 SPTLC1 CTR9 SREBF2 CD58 PPT1 EMG1 H3-3A STX3 NOLC1 UBE2A SERINC3 CEBPD PSMF1 RARS1 THOC7 MSMO1 RELA EIF3B ATF1 FAM3C CTNNB1 BRD2 H2AZ2 LRBA GSPT1 PEX2 HLA-A PKN2 FKBP1A SSBP1 PTPRM G3BP1 HMGN3 NCBP2 CAPRIN1 CDC34 CUL5 DDX21 PPIB RCN1 RALB HLA-DMB CITED2 GUK1 HADHA TUBA4A TMED10 SLC20A1 CCT8 KHDRBS1 PARK7 TAF6 HMGN4 ACTR3 BSG PSMA2 USP8 SDF2 ILF3 SYPL1 APLP2 KPNA2 BBOF1 ARHGDIB PWP2 U2AF1 CLIP1 DDOST TNIP1 TWF1 UNC50 SEC63 GOT1 TMEM131 ARPC1A PRPF18 RO60 NCOA4 RBBP4 LRPPRC PTPRF HNRNPR SF3A1 PSMA1 DARS1 HACD2 UBA2 SRSF1 PUM2 MAN2C1 SRI TARBP2 CD164 PPP1R7 KLRD1 RSF1 H2AZ1 NRIP1 TSN RTF1 PABPC4 UCHL3 GTF3C3 GALC PHB1 EIF2S3 FMR1 MAGOH IRS1 PRKDC VPS16 DUSP11 TRA2B MAP2K4 HNRNPA0 DR1 PML MARK3 HIF1A TANK HAT1 EIF1AX LIMK2 PSMA4 CD99 UQCRC1 KLF6 SEH1L COPB2 NDUFA5 SLC35A2 SNRPD3 SYNCRIP EPS8 PEX7 GLO1 STIP1 HNRNPA2B1 ADK EED C1D ACAP2 FDFT1 NME1 PPP1CA GTF3C2 CLPP UBE2D2 IL13RA1 LITAF IPO5 ZFHX3 SRSF3 MGMT WEE1 PHKB RAB1A COMT EIF4A1 PRIM2 EIF3M PIGC TAF12 PSMD1 PTPN12 VAMP3 TAB2 RNASE4 BIRC2 RAE1 ARL1 UBE2G1 POLD2 MAPK1 ZNF207 BCAS2 VEZF1 MYL6B FUBP3 LPP PRRC2C SKP2 KRIT1 ARPC3 RPA1 KIF5B RARA CUL1 UBA3 RPA3 GDI2 PSMA5 PSMB7 SNRPF CUL4A COPS5 CCT6A ZFR HSPE1 KIAA0232 COL18A1 GM2A SLC25A3 ANP32A S100A11 MPI SORL1 USP1 PRKRA PSMC2 DAG1 TNPO1 YY1 DAP3 SLC25A4 ATP5PF RTCA ITGB2 RPS6KA1 PPP3CB MRPL3 BNIP2 LCN2 FADD RANBP2 NRAS SUPT6H CBX1 UBE2E1 DAZAP2 CDH2 ETS2 UBXN4 MARCHF6 APPL2 TACC3 RB1 HMGCR CD302 WASHC4 CDC123 IK ME2 NAP1L4 MERTK GTF2H1 MARK2 ZC3H15 RALY SET BCL2A1 ACTR2 MARCKS ACSL1 COASY COPA VBP1 CBX3 NDUFV2 LDLRAD4 RPL36AL TNFRSF1A SUCLG1 GRSF1 AIMP2 RCN2 SMC3 PPP6C COG2 RIF1 TOMM20 TSNAX GAPDH CKS2 MAP2K3 ZNF24 PSMC6 PLN BUB3 PFN2 LST1 HNRNPU LARP7 SDCBP UBE4A CDK7 EWSR1 CNIH1 MGAT1 HNRNPH2 SON BZW1 PSMA3 ATP6V0B DDX3X POLR2J TAX1BP3 SEC61B GATD3 OSTF1 SC5D ZMYM4 DLG1 DPM1 OGT SLC25A5 KHSRP RASA1 MAPK1IP1L NCK1 BAK1 NUP153 BAMBI EFNA1 SRSF11 ELAVL1 ARMC2 YWHAQ HSD17B10 BLOC1S1 RBL2 SLK SERBP1 CARS1 PSMD14 MSH2 SMAD4 MUC2 METAP1 ABLIM1 PDE4B SLC33A1 DBI SNAP23 XRCC6 RBMX ZMYND11 UBE2V2 PUF60 OCRL TOP1 HELZ PFKP PTMA
Column: 1756-0500-1-60-S1.xls-Sheet1-GENE
Caption: were over 400 consistently co-expressed genes at the cutoff of 3 studies (Additional File **1**)  Additional file 1SUMO1 meta-analysis. Oncomine meta-analysis of SUMO1 with cutoff of 3 studies (20%)  Click here for file

Genes (210): SP3 RIT1 GBP2 TOR1AIP1 DHX9 CLCN3 SH3GLB1 RAD21 TAF12 PICALM RNF138 PRKAR2B EZR ZMYND11 BLMH ATP5F1B SRPRA PRKDC INSR EMG1 FHL1 MAT2B MAPK1 TAB2 RAB4A METTL1 WDR26 YAP1 ARL1 RPL5 KNTC1 CD55 NELFE SCARB2 ANXA7 PRDX4 MAFG TAF4B BMAL1 HMGCS1 WDR45B TOP2B ABI2 HIRA WAPL TGM3 MBOAT7 RAB5A SEC14L1 TEX10 TGOLN2 SC5D DDX3X UQCR11 EPS8 WDR11 NUCKS1 RPS20 RAD51C PRPF40A RHEB SOD1 PSMB6 PLAAT3 GID8 SMARCA2 TIA1 MEX3C MSH2 FBL GATD3 NINJ1 MRPL19 CLSTN1 HSPA8 SYPL1 CKS1B NFKB1 PHF3 HAPSTR1 ING1 MBNL2 GSS ARFGEF2 ARPC1A RANBP1 SOCS5 SRSF11 TRAPPC10 DNM1L ACP1 PSMA2 PTPN2 HIF1A DR1 THAP12 BUB3 PYGB LAPTM4A NCK1 ZNF148 VDAC1 CUL4A ME2 GNB1 MARCHF6 CTDSP2 PTPN11 MAPRE1 TOPBP1 CD47 ERP29 PPM1A SOX4 PPFIBP1 PDCD5 KPNA3 ATP6V1G1 UBQLN1 CSNK1A1 RERE WBP11 SEC23A ABCD3 EIF3A SF1 FH TMX1 ELOB SFPQ HMGB2 TRAM1 ERBB2 SMARCA4 MAD2L1 GOLGA2 ARRDC2 TAF7 G3BP1 SDC2 ODC1 API5 IKZF1 RAB14 PSMD6 SSRP1 GGH RASA1 NSMAF CD9 PPP3CB F8A1 DNAJC3 PAFAH1B3 SNRPC TLE3 ENO1 SMAD2 EIF5 PRKAR1A E2F5 NRBF2 STK24 REEP5 RPN1 BRI3 SLC9D1 HARS1 CANX PIK3R4 COX17 PDHA1 SNRPB2 RAB6A ATP6V1F UQCRFS1 ARPC4 CCNG2 PPP2R5E PRDX6 ING3 KDELR2 LBR CCT4 AIMP2 SLBP RANBP2 CYP1B1 TPM4 QDPR GSTP1 RBM3 MYL6B ANKRD12 CYB5A RNF114 YWHAZ UBE2H PLEKHB2 DDX21 GET3 PFN2 BLTP2 PDXK SHC1 DNAJB6 RAB11A CDV3 TMED10 DGUOK
Column: 1756-0500-1-60-S2.xls-Sheet1-GENE
Caption: A similar meta-analysis was attempted for SUMO**2**  Additional file 2SUMO3 meta-analysis. Oncomine meta-analysis of SUMO1 with cutoff of 3 studies (20%)  Click here for file

Genes (140): EFNA1 HNRNPA0 MGAT1 PSMA5 PRKDC EIF2S3 HMGN3 HADHA KPNA2 EPS8 RBMX SNAP23 DYRK1A PSMC2 RB1 CBX3 XRCC6 CEBPD RANBP2 MARK3 UBE4A DDOST EIF3B YY1 FAM3C DAG1 ATP6V0B RPA1 CUL4A MAP2K3 VBP1 CDC123 ATP5PF PEX2 H2AZ2 SLC25A5 TAX1BP3 RPL36AL POLD2 CUL1 HAT1 EWSR1 NCBP2 UQCRC1 DAD1 NUP153 RBBP4 HSPE1 RCN2 CCT8 MAPK1IP1L DCTN6 RAE1 USP1 PSMD14 BNIP2 SMC3 TSNAX SUPT5H TNIP1 PTPN12 UBXN4 LIMK2 CCT6A WEE1 TSN MPI RAB1A TANK MARCKS DEK FMR1 FKBP1A EIF3M CLIP1 SEC61B S100A11 ILF3 RIF1 G3BP1 PML IL13RA1 CDC34 DARS1 ANP32A RARS1 BZW1 GRSF1 GTF3C2 ZC3H15 FUBP3 BSG BLOC1S1 HIF1A PSMA4 PSMA2 FDFT1 IRS1 HLA-A RNF4 SUPT6H DLG1 PTMA DPM1 SUCLG1 SRSF3 SON PUF60 RBL2 CARS1 SET COG2 SRI RPA3 HMGN4 SMAD4 TMEM131 DBI SSBP1 PSMA3 C1D PHKB MARK2 PPP6C UBE2N SNRPD3 BUB3 CD9 SYPL1 CD164 ARMC2 DAZAP2 MUC2 VPS16 SUMO1 UBE2G1 NOLC1 BRD2 BIRC2 GLO1
Column: 1756-0500-1-60.nxml--GENE
Caption: were over 400 consistently co-expressed genes at the cutoff of 3 studies (Additional File **1**)  Oncomine meta-analysis of SUMO1 co-expressed genesSUMO1DAD1DEKUBE2NSETSLC25A5SFRS3RPA1RCN2RB1PSMD14PSMC2PSMA2NUP153GLO1DPM1DARSCD164CCT8BNIP2YY1VPS16USP1UBE4AUBE2G1TSNAXSSBP1SMAD4SIAHBP1SEC61BRIF1RBMXPSMA3PPP6CPOLD2NCBP2IRS1ILF3HMGN4H2AFVG22P1EIF2S3CUL1C10orf7BZW1BRD2ATP6V0BATP5JWEE1VBP1UQCRC1UBXD2TSNTNIP1TEBPTAX1BP3TANKSYPLSUPT6HSUPT5HSUCLG1SRISONSNRPD3SNAP23SMAPS100A11RW1RSNRPL36ALRPA3RNF4RBL2RBBP4RARSRANBP2RAE1RAB1APXMP3PTPN12PTMAPSMA5PSMA4PRKDCPMLPHKBNOLC1MUC2MPIMGAT1MCPMARK3MARK2MARCKSMAP2K3LIMK2LEREPO4KPNA2KIAA0092IL13RA1HSPE1HNRPA0HMGN3HLA-AHIF1AHAT1HADHAGTF3C2GRSF1GA17G3BPFUBP3FMR1FKBP1AFDFT1FAM3CEWSR1EPS8EIF3S9EFNA1DYRK1ADLG1DDOSTDCTN6DBIDAZAP2DAG1CUL4ACSPG6COG2CEBPDCDC34CD9CCT6ACBX3CARSC1DC14orf32BUB3BSGBLOC1S1BIRC2ARMC2ANP32A

Paper: PMC2525640
